Paper: PMC2481430
Gene lists read by software from the paper's tables and supplementary files (Rummagene). Names were converted to human gene symbols, whatever the organism studied; row order is not kept.

Column: gb-2008-9-6-r98.nxml--Gene_symbol
Caption: Among the 2**3**  Summary of neo-Y specific mutations occurred in the cDNA of investigated genesMYO1DRPL19CACNB1CLTCZNF24AKAP7SYNE1SNX22RIC8BSCN1AMPPE1
Genes (11): AKAP7, CACNB1, CLTC, MPPE1, MYO1D, RIC8B, RPL19, SCN1A, SNX22, SYNE1, ZNF24
